Paper: PMC12393550
Source: Rummagene, which extracts columns of genes from supplementary tables. Genes are given as human symbols even where the study used another organism, and not in the table's order.

Column: media-1.docx-4-Locus
Genes (63): ZC3H12A IGDCC3 C1QA NOXO1 GPC1 IL1R2 NCF1 TMC5 SLC26A6 FSTL3 TNIP3 TNFRSF4 BID LIF SLC2A6 MYL2 SLC16A3 MECR TNFRSF6B ROS1 IGFBP7 GPNMB IL18BP PNP BAK1 JCHAIN ATP12A MGLL HIF1A RTEL1 SRGN ASS1 PLXDC1 HCK CLDN5 IL1B GPX3 OTOP3 MME STING1 GREM2 LIPI SOCS3 PIGR CD44 DUSP15 WIF1 SMIM33 CDK5RAP1 SERPIND1 SLC28A3 HAPLN3 BATF3 B4GALNT4 SRPX GALNT15 MLKL CLDN10 MMP7 MYLK PPDPFL OLFM4 CLEC3B
